Paper: PMC3984672
Source: Rummagene, which extracts columns of genes from supplementary tables. Genes are given as human symbols even where the study used another organism, and not in the table's order.

Column: 401_2013_1217_MOESM7_ESM.xlsx-Table_S3-gene
Caption: Supplemental Table S1: Sequences of probes used for Nanostring nCounter Assay. Table S2: List of variables for prospective analysis contrasting EGFRvIII + and EGFR-WT-amplified tumors. Table S3: Genes differentially expressed between EGFRvII + and EGFR-WT amplified tumors. Table S4: GO analysis of EGFRvII-associated genes. (XLSX 46 kb)
Genes (27): CXCL2 CXCL3 MMP19 CYP19A1 CTSL CCL20 PI3 MARCO ENG STK10 PTGS2 ICAM1 CXCL5 TNFSF14 AQP9 IL1R2 LIF PTPRU TRH BIRC3 SIGLEC7 THBD BDKRB2 TNFAIP3 IL33R SLC11A1 IL1B

Column: 401_2013_1217_MOESM7_ESM.xlsx-Table_S4-EGFRvII_Gene_Ontology_Results
Genes (26): MARCO ENG CXCL5 IL1R2 SIGLEC7 IL1B CXCL3 STK10 PTGS2 ICAM1 TNFAIP3 PI3 BIRC3 CYP19A1 CXCL2 TRH TNFSF14 THBD IL33R SLC11A1 PTPRU LIF CCL20 BDKRB2 AQP9 MMP19
